Source: Rummagene, which extracts columns of genes from supplementary tables. Genes are given as human symbols even where the study used another organism, and not in the table's order.

Genes (9): BECN1, GPX4, HSPB1, NCOA4, PCBP2, PIR, SLC7A11, TFRC, YAP1
Column: fcell-13-1676941.nxml-TABLE_1-Target

Paper: PMC12531243
